Paper: PMC7156426
Gene lists read by software from the paper's tables and supplementary files (Rummagene). Names were converted to human gene symbols, whatever the organism studied; row order is not kept.

Column: 41598_2020_Article_63229.nxml--Gene_symbol
Caption: further narrow down the candidate proteins, we performed gene ontology (GO) analysis of the **2**  Biomarker candidates selected by gene ontology terms associated with atherosclerosis and blood vessel functionStage P /NVDCANXA1ANXA2APOA1APOA2APOC1APOC3APOEATP1A1ATP5A1CD44CDH13CLUCOL15A1COL1A2GNA13HEXBIGFBP7LBPNPC2PLCD1PON1RBP4SCP2SEMA3CSOD1TGM2THBS1THY1TNFSF13
Genes (29): APOC1 ANXA2 SOD1 COL1A2 APOE ATP5F1A TGM2 SCP2 CLU PLCD1 APOC3 ANXA1 IGFBP7 ATP1A1 COL15A1 RBP4 HEXB CDH13 THBS1 LBP APOA2 APOA1 GNA13 PON1 SEMA3C THY1 NPC2 CD44 TNFSF13
